Source: Rummagene, which extracts columns of genes from supplementary tables. Genes are given as human symbols even where the study used another organism, and not in the table's order.

Genes (14): NOTCH4, TSBP1, PLEKHA1, PSMD5, RFTN2, HLA-DQB2, PLCL1, PHF19, HLA-DOB, CS, PHLDB1, DDX6, PTPN22, MAGI3
Column: v1.xml-Table_2-Neighbor_gene

Genes (12): HLA-DQA2, TSBP1, PHLDB1, TREH, MICB, MAGI3, PLCL1, PHF19, RSBN1, PHTF1, DDX6, TRAF1
Column: v1.xml-Table_4-Posterior_probability

Paper: PMC8238865
